Paper: PMC6992564
Gene lists read by software from the paper's tables and supplementary files (Rummagene). Names were converted to human gene symbols, whatever the organism studied; row order is not kept.

Column: Table_1.XLS-m6Aexp-id
Caption: Tool (provided by GDC Apps) (TCGA sample IDs and RNA-Seq information were presented in **Supplementary Table 1**)  TCGA sample IDs and RNA-Seq information  Click here for additional data file
Genes (13): ALKBH5, FTO, HNRNPC, METTL14, METTL3, RBM15, VIRMA, WTAP, YTHDC1, YTHDC2, YTHDF1, YTHDF2, ZC3H13
